Paper: PMC11311897
Source: Rummagene, which extracts columns of genes from supplementary tables. Genes are given as human symbols even where the study used another organism, and not in the table's order.

Column: cells-13-01303.nxml-Table_1-Fold-Change_Values_log2_Each_Group_Primary_Hepatocytes_PH
Genes (6): AFP TF TFRC SERPINA11 SERPINA1 ALB

Column: cells-13-01303.nxml-Table_2-Fold-Change_Values_log2_Each_Group_Primary_Hepatocytes_PH
Genes (9): SOX17 EPCAM KRT7 LGR5 KRT19 CLDN1 CFTR SOX9 SPP1
